Gene lists read by software from the paper's tables and supplementary files (Rummagene). Names were converted to human gene symbols, whatever the organism studied; row order is not kept.

Genes (12): NR3C1, PALLD, EGFL6, FOS, MIF, TNMD, CTSB, SAA2, CHI3L1, C1S, ALCAM, CITED2
Column: ijms-14-17238.nxml--Gene_symbol
Caption: CTSB, C1S, YKL-40, MIF and SAA2 was verified by Real Time-Polymerase Chain Reaction (RT-PCR, **Table 2**)  Differentially expressed genes in subcutaneous abdominal adipose tissue (SCAAT) of obese vs. lean subjects with similar dietary and lifestyle habitsSDALCAMCTSBC1SYKL-40EGFL6MIFPALLDSAA2TNMDCITED2FOSNR3C1

Paper: PMC3794726
